Source: Rummagene, which extracts columns of genes from supplementary tables. Genes are given as human symbols even where the study used another organism, and not in the table's order.

Genes (6): AR, HMOX1, CDK1, GREB1, GAPDH, CDK2
Column: ijn-16-315.nxml--Target
Caption: transcripts increased and 5 transcripts decreased. The 10 most affected genes are shown in **Table 3**  The 10 Most Affected Genes in PC-3 Exosomes-Treated LNCAP CellsRARRES3AKR1C1SERPINA3HMOX1DHRS3S100PSAA1HINT3MMP7LCN2

Genes (10): DHRS3, HMOX1, SERPINA3, HINT3, LCN2, S100P, PLAAT4, MMP7, SAA1, AKR1C1
Column: ijn-16-315.nxml--Symbol

Paper: PMC7811443
